Source: Rummagene, which extracts columns of genes from supplementary tables. Genes are given as human symbols even where the study used another organism, and not in the table's order.

Genes (44): NINJ2, TFAP2C, CYB561, GLRB, SLC34A2, PLCB4, TBX3, STEAP4, GCAT, AQP3, TGFA, FCRLB, IGSF1, FDFT1, RELN, C2, CCL28, COBL, ITPRID2, SERPINA5, NDRG2, ALKAL2, IRF6, MAP7, EMP3, ITGB4, MRPL30, WNT4, NIPSNAP1, ELL3, C3orf52, ITGA6, FXYD3, SLC44A1, SLC26A3, DOK3, ST6GALNAC2, ADORA1, TSPAN12, DEFB1, RDH13, ERBB2, EPHA4, COPA
Column: pone.0063204.pdf-2-bGene_Symbol

Genes (12): PTGIS, IRF1, RPL7, IGL, SLC2A3, SLAMF8, TNFAIP8, BCAT1, TMC5, CXCR4, FAM110B, IL1RN
Column: pone.0063204.pdf-3-bGene_Symbol

Genes (22): RIPOR2, FCER1A, PIK3R1, IRAG2, GUCY1A1, P2RY14, SNCAIP, PTGDS, ZNF239, HSD17B2, ATP13A4, ATP8A1, IFNGR1, NECTIN2, SELP, TFPI, C7, CAMK2D, DUSP6, TMEM160, RGS18, CACNB3
Column: pone.0063204.s005.docx-0-Gene_Symbol
Caption: 94 probes (corresponding to 72 genes) that were unique to IDC and DCIS, respectively (**Table S1**)  Gene signatures specific to malignant stage of invasive ductal carcinoma (IDC) and pre-invasive ductal carcinoma in situ (DCIS) in young women. (DOCX)  Click here for additional data file

Genes (66): MYO19, TRAF3IP3, GPR18, CD1C, PI3, ACOX1, ASB13, MS4A1, PLAC8, TNFAIP8, HLA-DOB, ADAM28, TMEM132A, TLK1, RIPOR2, TSPAN8, SGSM3, CP, SREBF2, CD1D, SLC5A1, CXADR, ST6GAL1, CALCRL, SLC26A4, TMEM86A, DNAJC3, HLA-DOA, PDE4D, JAML, STEAP4, ZNHIT3, HMGCS1, FCRLA, CYSLTR1, CD79B, GUCY1A1, TMC5, PDK1, PCDH7, AP1S3, NUP50, KMO, ST3GAL5, RBL2, LPAR3, CD1E, P2RY10, MAP3K5, ABCC11, BANK1, LIPG, PEG10, CACNA2D3, GGNBP2, CD79A, TFRC, DYNC2I1, TLR10, STX6, SCG2, LSS, FCRL5, CD22, ERN1, STAM2
Column: pone.0063204.s005.docx-1-Gene_Symbol

Paper: PMC3660335
